Source: Rummagene, which extracts columns of genes from supplementary tables. Genes are given as human symbols even where the study used another organism, and not in the table's order.

Genes (7): C9 C7 C6 C4A C2 C3 C5
Column: iej-12-043.nxml--Section
Caption: centering ability of both instruments were rather similar at all cross-sections (Tables 2 and **3**)  Centering ability at various distances from the apex (M: mesial; D: distal; D1 to D9: sections 1 to 9 mm coronal to the apex; CI: confidence interval; Min: minimum; Max: maximumC1NeoNiTiC2C3C4C5C6C7C8C9

Paper: PMC5282378
